Gene lists read by software from the paper's tables and supplementary files (Rummagene). Names were converted to human gene symbols, whatever the organism studied; row order is not kept.

Genes (29): CILK1 FSTL3 GLIS3 PAX8 SERPINE2 PLEKHA1 SLC19A1 SLC26A2 CKS2 TBC1D23 ZBTB41 CSNK1E CCT5 RFK ANGPT1 IFFO2 B4GALT1 AMACR C2CD4A MBOAT7 SHC1 CCL20 DENND6A SLC38A4 GFPT1 TNFRSF11B FAM110C HS3ST1 SHTN1
Column: txd-12-e1892-s001.pdf-7-94_unique_ADNR_vs_TX_genes

Genes (28): COL27A1 ICA1L COL18A1 CTSD PATL2 INTS13 MAP3K21 HOOK1 BEX1 SELENON ADGRL2 EPHA7 SLC9A6 SEMA6D TKT PTP4A1 RPP40 LNX2 PLOD3 ZNF462 FECH RRBP1 SLC35F6 IRAK2 TSEN15 UPK3B DTD1 IRAK1
Column: txd-12-e1892-s001.pdf-8-ZNF663P

Genes (11): OLFM4 RIN1 TNIK RHPN2 HAUS4 HYOU1 NR1H4 EHMT2 GGT7 LYPD1 PLGLB2
Column: txd-12-e1892-s001.pdf-9-SRPK1

Genes (44): KLF4 CD28 CD96 SLAMF8 TIGIT RAPGEF5 IKZF3 APOBEC3A SOX7 ROBO4 CDH5 CDH13 ECSCR FGFBP2 ADAMDEC1 CXCL13 SIRPB2 SLA LAG3 CETP GNG11 PGM5 BTLA PLA1A OR2I1 SH2D1A PTPN7 CAV1 SOST CXCL11 CX3CR1 IL21R PLA2G2D GNLY CRHBP CCL4 IFNG MEOX1 CD72 EVA1C PALMD ANKRD22 CXCL10 CD8A
Column: txd-12-e1892-s001.pdf-11-Unnamed_0

Genes (16): ZNF493 TUBB1 EFTUD2 ETAA1 F13A1 NFYB ANXA5 MAP1A CLK1 SPCS3 ZMAT1 CCDC82 TSC22D1 SENP7 AP1M1 SENP6
Column: txd-12-e1892-s001.pdf-12-A_Peripheral_Blood_Gene_Expression_Signature_to_Diagnose_Subclinical_Acute_Rejection

Genes (15): NFYB ETAA1 TSC22D1 SPCS3 ZMAT1 CCDC82 SENP6 TUBB1 ZNF493 F13A1 AP1M1 SENP7 EFTUD2 CLK1 ANXA5
Column: txd-12-e1892-s001.pdf-12-Unnamed_4

Paper: PMC12705056
